Paper: PMC10761845
Gene lists read by software from the paper's tables and supplementary files (Rummagene). Names were converted to human gene symbols, whatever the organism studied; row order is not kept.

Column: 41598_2023_Article_45249.nxml--HSV1_miR
Caption: genes in GBM tissues. By defining the adjusted P-value ˂ 0.05 and |log2FC| ≥ **1**  The differentially expressed targets of hsv1-miR-H6-3p and hsv1-miR-H1-5p in GBM tissueshsv1-miR-H6-3pSASH1EPB41L1SH3PXD2Ahsv1-miR-H1-5pFZD2IL1RNNOVA1TMEM97PTPRZ1PDGFC
Genes (9): EPB41L1, FZD2, IL1RN, NOVA1, PDGFC, PTPRZ1, SASH1, SH3PXD2A, TMEM97
